Paper: PMC4110073
Gene lists read by software from the paper's tables and supplementary files (Rummagene). Names were converted to human gene symbols, whatever the organism studied; row order is not kept.

Column: pcbi.1003757.s011.xlsx-ST3-Unnamed_10
Caption: **Table S4**  Sequence features and pathogenicity scores of gene truncating variants in antiviral interferon stimulated genes. Table shows figures for 15 stop-gain and 7 frameshift variants affecting 13 of 42 genes with anti-viral activity in cellular assays [9] [10]. Analysis was restricted to variants identified in at least two individuals. Variants are ranked according to their sequence-based pathogenicity score. High-scoring variants affecting MX1 and HPSE are highlighted in violet and green respectively and discussed in the main text.(XLSX)  Click here for additional data file
Genes (12): APOL1 EHD4 EPSTI1 HPSE IRF1 MX1 OAS2 SAMD4A SLC15A3 STARD5 TENT5A ZBP1
